Source: Rummagene, which extracts columns of genes from supplementary tables. Genes are given as human symbols even where the study used another organism, and not in the table's order.

Genes (26): ACAT1, AMT, AS3MT, CCDC88B, DNA2, EGFR, FAIM, GALNT6, HBEGF, HEATR3, HEXD, KLF3, NICN1, POLR3K, PPM1E, RAD18, RAD51C, RASA4, RPS6KA4, SCFD1, SF3A3, SLC25A24, SLC4A8, TCTA, TGFA, VAV3
Column: CNS-30-e70185.nxml-TABLE_2-Gene

Genes (83): ACAT1, AMT, AS3MT, BAIAP2L2, BORCS7, BRWD1, BTN3A3, CAV3, CCDC88B, CDIP1, CDK10, CORO7, CSNK1E, DNA2, DNALI1, DSCC1, EGFR, ESYT3, FAIM, FN3K, GALNT6, GGT7, GLIPR1L2, GNL2, HBEGF, HEATR1, HEATR3, HEXD, IFT46, KATNA1, KLF3, L2HGDH, LATS1, LMF1, LRP11, MARK3, MEAF6, MEIKIN, MVB12B, NAGA, NEK1, NICN1, NMRAL1, NUP43, PCMT1, PICK1, POLR2F, POLR3K, PPM1E, PPP2R3C, RAD18, RAD51C, RASA4, RASGRF2, RPS6KA4, SCFD1, SF3A3, SLC25A24, SLC4A8, SOX10, SRA1, SUMF1, TCTA, TFB1M, TGFA, TMEM184B, TPPP, VAV3, VPS9D1, VSTM2A, ZBTB4, ZKSCAN1, ZKSCAN3, ZKSCAN7, ZMAT2, ZNF273, ZNF445, ZNF512B, ZNF738, ZNF852, ZSCAN23, ZSCAN26, ZSCAN31
Column: CNS-30-e70185-s001.xlsx-Supplementary_Table_4-Supplementary_Table_4_Results_of_MR_analysis_for_causal_effects_of_genes_on_glioma_outcomes_at_the_brain_cell_level_significant_association; CNS-30-e70185-s001.xlsx-Supplementary_Table_7-Supplementary_Table_7_Results_of_colocalization_results_of_brain_cell-specific_eQTL_and_glioma_GWAS_signals_at_the_gene_locus

Genes (58): AMT, AS3MT, BAIAP2L2, BORCS7, BRWD1, BTN3A3, CDIP1, CDK10, CORO7, DNA2, DNALI1, DSCC1, ESYT3, FAIM, FN3K, GALNT6, GGT7, GLIPR1L2, GNL2, KATNA1, L2HGDH, LATS1, LRP11, MARK3, MEAF6, MEIKIN, MVB12B, NAGA, NEK1, NICN1, NMRAL1, NUP43, PCMT1, POLR2F, PPM1E, PPP2R3C, RAD51C, RASA4, RASGRF2, SCFD1, SLC25A24, SLC4A8, SRA1, SUMF1, TFB1M, VPS9D1, VSTM2A, ZKSCAN1, ZKSCAN3, ZKSCAN7, ZMAT2, ZNF273, ZNF445, ZNF738, ZNF852, ZSCAN23, ZSCAN26, ZSCAN31
Column: CNS-30-e70185-s001.xlsx-Supplementary_Table_5-Supplementary_Table_5_Results_of_horizontal_pleiotropy_test_of_brain_cell_level_causal_genes_and_glioma_outcomes

Genes (73): AMT, AS3MT, BAIAP2L2, BORCS7, BRWD1, BTN3A3, CAV3, CDIP1, CDK10, CORO7, CSNK1E, DNA2, DNALI1, DSCC1, EGFR, ESYT3, FAIM, FN3K, GALNT6, GGT7, GLIPR1L2, GNL2, HEATR1, HEATR3, HEXD, KATNA1, KLF3, L2HGDH, LATS1, LMF1, LRP11, MARK3, MEAF6, MEIKIN, MVB12B, NAGA, NEK1, NICN1, NMRAL1, NUP43, PCMT1, PICK1, POLR2F, PPM1E, PPP2R3C, RAD18, RAD51C, RASA4, RASGRF2, SCFD1, SLC25A24, SLC4A8, SOX10, SRA1, SUMF1, TCTA, TFB1M, TGFA, TMEM184B, VAV3, VPS9D1, VSTM2A, ZKSCAN1, ZKSCAN3, ZKSCAN7, ZMAT2, ZNF273, ZNF445, ZNF738, ZNF852, ZSCAN23, ZSCAN26, ZSCAN31
Column: CNS-30-e70185-s001.xlsx-Supplementary_Table_6-Supplementary_Table_6_Results_of_heterogeneity_test_of_brain_cell_level_causal_genes_and_glioma_outcomes

Genes (55): BAIAP2L2, BRWD1, BTN3A3, CCDC88B, CDIP1, CDK10, CSNK1E, DNA2, DNALI1, DSCC1, EGFR, ESYT3, FAIM, FN3K, GALNT6, GLIPR1L2, HBEGF, HEATR1, HEATR3, HEXD, KATNA1, KLF3, L2HGDH, LMF1, LRP11, MARK3, MVB12B, NEK1, NUP43, PICK1, POLR2F, PPM1E, PPP2R3C, RAD18, RASGRF2, RPS6KA4, SCFD1, SLC25A24, SLC4A8, SOX10, SRA1, SUMF1, TFB1M, TGFA, TMEM184B, VPS9D1, VSTM2A, ZKSCAN1, ZKSCAN3, ZNF273, ZNF512B, ZNF738, ZNF852, ZSCAN23, ZSCAN31
Column: CNS-30-e70185-s001.xlsx-Supplementary_Table_8-Supplementary_Table_8_Results_of_MR_analysis_for_causal_effects_of_genes_on_glioma_outcomes_at_the_brain_cell_level_replicated_dataset

Genes (23): ACAT1, AMT, CCDC88B, DNA2, EGFR, FAIM, GALNT6, HBEGF, HEATR3, KLF3, NICN1, POLR3K, PPM1E, RAD18, RAD51C, RPS6KA4, SCFD1, SF3A3, SLC25A24, SLC4A8, TCTA, TGFA, VAV3
Column: CNS-30-e70185-s001.xlsx-Supplementary_Table_12-Supplementary_Table_12_Wilcoxon_Rank_Sum_test_for_gene_expression_in_different_brain_cell_types

Genes (10): ACAT1, AMT, AS3MT, DNA2, EGFR, HBEGF, RPS6KA4, SF3A3, SLC4A8, TGFA
Column: CNS-30-e70185-s001.xlsx-Supplementary_Table_13-Supplementary_Table_13a_Druggability_evaluation_using_the_drug-gene_interaction_database_DGIdb

Genes (13): ACAT1, AMT, DNA2, EGFR, FAIM, KLF3, POLR3K, RAD51C, RPS6KA4, SLC25A24, TCTA, TGFA, VAV3
Column: CNS-30-e70185-s001.xlsx-Supplementary_Table_14-Supplementary_Table_14_Drug_candidate_prediction_for_brain_cell_type-specific_therapeutic_targets_based_on_Connectivity_Map_analysis

Paper: PMC11669572
